Gene lists read by software from the paper's tables and supplementary files (Rummagene). Names were converted to human gene symbols, whatever the organism studied; row order is not kept.

Genes (15): ACTG1, ALX3, BSND, CABP2, CCDC50, CDH23, CEACAM16, CHD7, CIB2, CLDN14, CLPP, CLRN1, COCH, COL11A1, COL11A2
Column: CCR3-5-1785-s001.docx-0-Unnamed_0
Caption: of 143 genetic deafness‐associated genes, six deafness‐associated mitochondrial DNA regions, and three microRNAs (Tables **S1–S3**)  Table S1. List of genetic deafness‐associated genes in targeted gene sequencing. Table S2. List of deafness‐associated mitochondrial DNA regions. Table S3. List of deafness‐associated microRNAs  Click here for additional data file

Genes (15): COL2A1, COL4A3, COL4A4, COL4A5, COL4A6, COL9A1, COL9A2, CRYM, DIABLO, DIAPH1, DIAPH3, DSPP, GSDME, PJVK, WHRN
Column: CCR3-5-1785-s001.docx-0-Unnamed_1

Genes (15): ECM1, EDN3, EDNRB, ELMOD3, ESPN, ESRRB, EYA1, EYA4, FGF3, FGF8, FGFR1, FGFR3, FLNA, FOXI1, FREM1
Column: CCR3-5-1785-s001.docx-0-Unnamed_2

Genes (15): ADGRV1, GATA3, GIPC3, GJB2, GJB3, GJB6, GPSM2, GRHL2, GRXCR1, HARS1, HARS2, HGF, HMX1, HOXA2, HSD17B4
Column: CCR3-5-1785-s001.docx-0-Unnamed_3

Genes (15): IL13, ILDR1, KARS1, KCNE1, KCNJ10, KCNQ1, KCNQ4, KRT9, LAMA3, LARS2, LHFPL5, LOXHD1, LRTOMT, MARVELD2, MITF
Column: CCR3-5-1785-s001.docx-0-Unnamed_4

Genes (15): MSRB3, MYH14, MYH9, MYO15A, MYO1A, MYO3A, MYO6, MYO7A, NDP, NF2, OTOA, OTOF, P2RX2, PABPN1, PAX3
Column: CCR3-5-1785-s001.docx-0-Unnamed_5

Genes (15): PCDH15, PDZD7, PNPT1, POLR1C, POLR1D, POU3F4, POU4F3, PROK2, PROKR2, PRPS1, PTPRQ, RDX, RPGR, SALL1, SALL4
Column: CCR3-5-1785-s001.docx-0-Unnamed_6

Genes (15): SEC23A, SEMA3E, SERPINB6, SIX1, SIX5, SLC17A8, SLC26A4, SLC26A5, SMPX, SNAI2, SOX10, STRC, TBC1D24, TCOF1, TECTA
Column: CCR3-5-1785-s001.docx-0-Unnamed_7

Genes (14): TIMM8A, TJP2, TMC1, TMIE, TMPRSS3, TNC, TPRN, TRIOBP, TRMU, TSPEAR, USH1C, USH1G, USH2A, WFS1
Column: CCR3-5-1785-s001.docx-0-Unnamed_8

Paper: PMC5676280
